Paper: PMC11928771
Source: Rummagene, which extracts columns of genes from supplementary tables. Genes are given as human symbols even where the study used another organism, and not in the table's order.

Column: CAM4-14-e70813.nxml-TABLE_3-Target
Genes (8): CASP3, CXCL8, IL6, JUN, MMP9, PPARG, PTGS2, TNF
